Paper: PMC11043557
Gene lists read by software from the paper's tables and supplementary files (Rummagene). Names were converted to human gene symbols, whatever the organism studied; row order is not kept.

Column: fbioe-12-1386692.nxml-TABLE_1-Gene
Genes (10): ACAN BGLAP CNMD COL10A1 COL1A1 COL2A1 HPRT1 IHH RUNX2 SOX9
